Paper: PMC9876620
Source: Rummagene, which extracts columns of genes from supplementary tables. Genes are given as human symbols even where the study used another organism, and not in the table's order.

Column: Table_2.docx-0-Gene_Symbol
Caption: greatest differences in the TCGA-GTEx cohort was then constructed ( Figure 1B ) ( **Supplement Table 2**)  Click here for additional data file
Genes (51): ORC1, HSD11B1, COXFA4L3, NDRG1, CDK4, PKMYT1, ECT2, UHRF1, TUBA1B, SPAG5, CHI3L1, LMNB2, RAD51, GINS2, NCAPG2, MAPK13, RACGAP1, PLBD1, SPINT2, FMO3, KPNA2, WDHD1, CIT, CDC25A, CKAP2L, CDC6, PYCR1, PAFAH1B3, TIMELESS, EXO1, NRM, TRIP13, CDCA3, SKA1, MND1, AOX1, CENPI, FANCI, NCAPD2, INCENP, KIF18B, PAQR4, ZBTB12, CHAF1B, C7, SPC24, CDC45, CENPO, DTL, MT1X, STK26

Column: Table_1.docx-0-The_CCP_gene_sets_of_hallmarks_of_cancer
Caption: log2-fold change > 1.5. CCP- related genes were integrated from the MSigDB database ( **Supplement Table 1**)  Click here for additional data file
Genes (41): CDCA3, ANLN, BIRC5, ABL1, NDRG1, CDKN1A, CDKN1B, APBB2, ACVR1, CDC6, CDKN1C, CDK2AP1, CDK13, CDK6, ANAPC11, CD28, CDKN2A, BUB1, APBB1, CDC23, AKAP8, BRSK1, BOLL, CDC7, CCNA2, ACVR1B, CDC27, ANAPC10, CDK2, CDK4, ATM, CDC25B, CDC16, CCNA1, CDC25C, BUB1B, BCAT1, CDK10, AURKA, ANAPC5, ANAPC4

Column: Table_1.docx-0-The_CCP_gene_sets_of_hallmarks_of_cancer_1
Caption: log2-fold change > 1.5. CCP- related genes were integrated from the MSigDB database ( **Supplement Table 1**)  Click here for additional data file
Genes (39): FOXO4, CUL4A, EREG, EPGN, EGF, CHEK1, ESPL1, GML, E2F1, CDKN2C, KATNA1, CHFR, CLIP1, DLGAP5, DCTN2, CETN1, CDKN3, CIT, CUL1, CENPF, CHMP1A, GSPT1, FOXN3, DCTN3, CDKN2B, CUL3, CDKN2D, KHDRBS1, DMC1, GFI1, WNT5A, DDX11, DBF4, GFI1B, HSPA2, INHBA, CUL5, CUL2, CENPE

Column: Table_1.docx-0-The_CCP_gene_sets_of_hallmarks_of_cancer_2
Caption: log2-fold change > 1.5. CCP- related genes were integrated from the MSigDB database ( **Supplement Table 1**)  Click here for additional data file
Genes (41): RCC1, SKP2, REC8, SMC4, TGFA, RAD51D, SMC1A, HSD11B1, RAD17, TGFB1, RAD51B, POLD1, RAD52, TAF1, PTPRC, RAD54L, PPP6C, RAD54B, FASTKD4, POLE, SMC3, STAG3, PRUNE2, SPO11, TARDBP, RAD51, RAD21, RB1, SUGT1, SYCP1, RAD1, TIMELESS, TOP3A, PPP5C, RAD50, SPDYA, RAN, TIPIN, PRMT5, TAF1L, RINT1

Column: Table_1.docx-0-The_CCP_gene_sets_of_hallmarks_of_cancer_3
Caption: log2-fold change > 1.5. CCP- related genes were integrated from the MSigDB database ( **Supplement Table 1**)  Click here for additional data file
Genes (41): NEK2, MSH4, KIF15, PBRM1, PAM, MAP3K11, NEK6, LATS2, PCBP4, MYO16, NOLC1, LIG3, KPNA2, KIF11, NDC80, MRE11, PIN1, NPM2, PIM2, KIF22, NCAPH, MPHOSPH9, WIPF1, KIF25, NBN, MAD2L2, KIF2C, NUMA1, MAD2L1, LATS1, P3H4, PDS5B, PML, MPHOSPH6, KNTC1, PKMYT1, KRT7, NUSAP1, POLA1, MSH5, PLK1

Column: Table_1.docx-0-Unnamed_4
Caption: log2-fold change > 1.5. CCP- related genes were integrated from the MSigDB database ( **Supplement Table 1**)  Click here for additional data file
Genes (39): SPP1, TNC, TGFBI, USH1C, VEGFA, THBS1, TTN, TNFAIP3, THBS2, TGM2, TGFBR3, TAGLN, TNFRSF12A, TPD52L1, ZNRD2, XRCC2, TPX2, TFPI2, UBE2C, ZWINT, SPARC, TNFRSF11B, SPOCK1, VCAM1, TRIAP1, VEGFC, SNTB1, TGFB1, VCAN, THY1, TPM1, TPM4, TPM2, ZW10, TTK, TIMP3, VIM, TIMP1, SNAI2
